Paper: PMC9928764
Gene lists read by software from the paper's tables and supplementary files (Rummagene). Names were converted to human gene symbols, whatever the organism studied; row order is not kept.

Column: Data_Sheet_1.docx-2-Continued
Caption: G1-G10, and boundaries between grassland and forest habitats represented by eight samples (B; B1-B8; **Supplementary Table S1**)  Click here for additional data file
Genes (13): BAG6, C6orf47, CD80, CLIC1, F10, F7, F8, F9, GPANK1, MSH5, NDUFA2, PLEKHM1, PRB3
